Gene lists read by software from the paper's tables and supplementary files (Rummagene). Names were converted to human gene symbols, whatever the organism studied; row order is not kept.

Genes (196): GADD45A FOXA2 THBD OGN FBXO21 IFRD1 DBP SLC2A1 CD14 FOS VEGFB CKMT2 CLEC4E PTPN1 FMO1 PKIA ZIC1 CEBPB STX2 PDE6D VAV2 GABRG2 IL1RN LRG1 PLEK IRS1 PPP1R3C OSMR CP GADD45B CXCL5 SUCLA2 ABCD2 ADM MMP12 CAPN6 CYP7A1 MST1 PGAM2 KLF10 SREBF1 EPHA7 MS4A6E ODC1 PTGS2 CDKN1C NR1D2 MYC PFN2 IL1R2 TSPAN8 SLC2A2 SLC40A1 CFD MYOZ1 SPP1 KLF6 HMOX1 HBEGF CXXC5 LCN2 WNT4 MMP3 KERA TXNRD1 CDKN1A ANGPTL4 PDE7A MAP3K8 ANXA1 JUNB CACNA1S TIMP1 S100A8 CLEC4D ZFP36 SLC22A6 PER2 PCYOX1 MLF1 PXMP2 HCK CD44 KLKB1 HES6 SIX1 ZFP2 LGALS3 SLC20A1 OLR1 ATF3 MXD3 PVR MFAP4 CXCL10 LOX TPM3 SPARCL1 PLAUR CD28 CMPK2 ICAM1 MYORG NELL2 EFNA5 IL6 MMP9 SERPINE1 EGR1 BTG1 EMP1 AKAP4 CCL3 RAMP1 IL33R MAFB ERRFI1 CREBBP CTSF TPM2 PDPN MLLT3 DNM1 GSTA4 IER3 JUN SSPN DEGS2 POLD1 MT1X PTPN2 S100A10 BTG2 SEMA6C LITAF KAZALD1 SELENBP1 UCK2 CXCL1 CDK1 ITM2A VAMP5 RXRG IGFBP3 GAMT S100A9 FOSL1 PHKG1 ARG1 PTPRC SDC4 MYL3 SDC1 TUBB6 MAP2K6 ACOT13 TNFRSF1A THBS1 MYL11 TCEA3 USP2 ANXA2 MYH1 GDAP1 AQP4 GADD45G NFKBIA REEP1 TPM4 GPAM CCL7 SERPINA3 HSPA1A CEBPD TNNC2 CLDN8 SELP PFKFB1 HAO2 IL1B VTN CCL2 MYCN KLHL24 RRAGD PDE1C MID1IP1 SRGN ARF6 CNMD OMD THRSP SOCS3 FST SERPINB2 IRF6
Column: 12864_2017_4202_MOESM2_ESM.xlsx-haemostasis_early_inflammmation-Species
Caption: expression to sort out top 100 up- and top 100 downregulated genes (Additional file **2**)  Genes up- and downregulated in different wound healing phases. (XLSX 660 kb)

Genes (196): LDB3 S100A9 CD44 ICAM1 SUCLA2 DBP IL13RA1 SPP1 GSTK1 TNNT3 ACSM3 KAZALD1 TPM2 CCNB1 TOP2A SERPINB2 DCK CCNA2 LCN2 PDPN SLPI MYOZ1 ABCB4 ENPP2 CDKN1C TYROBP DAB2 ACADM CAPN3 CXCL1 ARPC1B CD68 MMP12 MCM7 MCM6 TUBB6 CDK1 SOCS3 THRSP TGFB1 ARG1 IL1B CTSS CEBPD AQP4 PXMP2 GRN ANXA4 CASQ1 PHKA1 CKS1B OMD PYGM MYL3 ANGPTL4 JUNB LRG1 COQ9 SERPINE1 EMP1 CKM MYOM2 TPM3 LOX NDRG2 LRRC59 NDUFS1 KCNJ11 SCN1B LPIN1 IL6 FOSL1 SGCG ENO3 SDC1 GSTA4 GNMT ART3 CORO1A PGM1 FXYD1 UCP3 CCL7 TIMP1 AGT ICAM5 CDC20 TSPAN8 PFKM PLIN4 VEGFB CAMK2B MAP2K6 TNFRSF1A GNB1 C3AR1 IVD PKIA PTPRC MYC ANXA1 CA3 IGSF6 TNNC2 ANXA2 ABCC9 HCK PPTC7 FABP3 NR1D2 BIRC5 IL1RN MCM5 CFD ITM2A CD53 CA14 CTSC PADI2 S100A4 RAMP1 CD48 CHAD HAO2 LGALS3 IFI30 SDHA MYOC RYR1 PHKG1 CCL2 SSPN ACAA2 MMP9 CYBA RORC CCL25 REEP1 PVR NAPSA LITAF SPARCL1 CACNA1S RTN2 PTPN6 TPM4 LCP1 MLF1 TNC CKMT2 TCEA3 CD14 ATP1B2 HMOX1 KRT25 AURKB TNKS2 LYN VTN GRIN2C ITIH5 PLAUR PVALB CLEC4D FBN1 KIF2C FZD9 MS4A6E MSN FKBP11 CCR2 RXRG NELL2 CLEC3B IL33R PTGS2 CUX2 CCL3 UHRF1 ARF6 LMNA MYL11 FST ACTN2 HSD17B2 C1QB GYS1 PGAM2 LDHB TGFBI CTSF CMBL WNT4 AK1 S100A8 CDKN1A
Column: 12864_2017_4202_MOESM2_ESM.xlsx-inflammation-Species
Caption: expression to sort out top 100 up- and top 100 downregulated genes (Additional file **2**)  Genes up- and downregulated in different wound healing phases. (XLSX 660 kb)

Genes (199): HCLS1 FXYD1 TK1 PPARA RUNX1 FKBP11 PYGM ARPC1B CHAD KIF1C PKIA CCL2 TSPAN8 CDC20 CD14 TCEA3 RORC RAMP1 MGST3 KIF2C ANPEP KIF11 BIRC5 THRSP PLAUR CDKN1A IL1B LYZ PHKG1 MMP14 TYROBP PDPN CCL8 SLC25A11 ECH1 CASP3 IL1RN ETFDH DAB2 ANKH SCN1B HMOX1 AIF1 SDC1 PDK4 ZBTB16 SGCG TOP2A RBP1 TGFB1 TIMP1 CTSB CXCR4 POSTN CCNB1 CD68 GPD1 LST1 APOBEC1 VCAN LAPTM5 ATP1A2 ANXA1 NDUFS1 TACC3 VEGFB TPM4 KCNJ11 CSRP2 MYOC PFN2 GNPAT CCNA2 ART3 AURKB ANXA2 MYOM2 CLEC4D DNAJB5 COL5A2 P2RY2 SLC27A2 IL33R LCP1 LYN GMFG RBM38 MYL2 HADH GNMT PTPRC CSTB CTSC AQP4 CSN1S1 FABP3 PTPN6 ENO3 LGALS3 HSD17B2 ABCB4 PGAM2 CD52 TUBB6 PCP4L1 MARCHF6 SERPINH1 ECI1 TNNI2 S100A9 TNC CRAT HCK MYL3 RTN2 CFD LPIN1 GPAM GOT1 FBP2 IVD LY86 PFKM BCKDHB LDB3 MMP13 CTSZ CORO1A ACADM TNFRSF1B PLK1 C3AR1 JUNB RYR1 SLC22A6 TNNC2 CACNA1S UBE2B ABCC9 CKMT2 EPHX2 EGLN1 GUSB KLHL21 ACAA2 ICAM1 PHKA1 AK1 SUCLG1 IRF7 PLIN4 LGMN MMP12 IFI30 PHYH STMN1 CD74 COL5A1 CMBL CD53 PVALB PCP4 PXMP2 RETSAT CCL7 FDFT1 CD48 EIF4A2 UCP3 COL3A1 FGFBP1 LCP2 INPP5D COQ9 CTSS C1QB IL6 SOCS3 CYBA AGT NDRG2 CDK1 C1QA CD44 RHPN2 SDHA CA14 KCNA7 GSTK1 MSN GRN CCNB2 PGM1 FOSL1 SPP1 RXRG PAIP2B SERPINE1 CISH
Column: 12864_2017_4202_MOESM2_ESM.xlsx-early_wound_repair-Species
Caption: expression to sort out top 100 up- and top 100 downregulated genes (Additional file **2**)  Genes up- and downregulated in different wound healing phases. (XLSX 660 kb)

Genes (199): ICAM1 PCOLCE ARPC1B AK1 ZBTB16 PFKFB1 SPP1 COL15A1 SAR1B GNMT NID2 HSDL2 FGFBP1 TMSB10 CTSC AKAP4 EMP1 RAPGEF4 FKBP11 CSRP2 GUSB GRIK1 EGLN1 ANPEP RBP1 CMBL GRN ECH1 SERPINH1 COL5A1 FXYD1 YBX3 PLAUR HAO2 S1PR1 KIF2C THBS1 TNKS2 CD24 TCEA3 ENAH PLIN4 DAB2 EPHX1 IGF2 PHKA1 PDPN KIF11 DNASE1L3 AQP4 CD44 TUBA4A ANXA1 KLKB1 DBP PEX11A ACADM MKI67 CYBA CA8 MGST3 FOLH1 MFAP2 GC C1QB MLLT3 SLC6A12 MMP13 FZD2 SDHA CORO1A ABCB4 PHYH CYP2E1 ABCD2 ENPP2 P2RX4 SERPINE1 PDZK1 CAPG CEBPB S100A9 VLDLR COL3A1 BCKDHB ECHS1 MSN CACNA2D1 PTPRC TGFB1 KCNC1 CHPT1 ITGAM PPARA EPHX2 CLU CD40LG FAP LGALS3 MYOC ADSS1 VCAN PHKG1 MPZ ADIG CKS2 PPP3CB F9 SOX11 PXMP2 PCLAF ACTN1 ACSL1 MMP12 FDFT1 TIMP1 PPP1R1A STMN1 BIRC5 COL1A2 CKMT2 FBP2 LAPTM5 RUNX1 TACC3 SLC37A4 RHPN2 P2RY2 CAPN6 HCK MARCKS GNPAT FABP5 COL6A2 MARCHF6 TFPI PRC1 MS4A2 FSTL1 SOX4 TNC CDO1 MLF1 TOP2A AGT PLAGL1 CD53 MYL2 INPP5D UBE2B SEMG1 CTSB HSD17B2 GMFB CXCR4 LPIN1 KIF1C HELLS CCNA2 SLC27A2 LCP2 SLC32A1 CA14 ANXA2 TNFRSF1B CCNB1 FGF1 CRABP2 PTP4A3 NDRG2 NR4A1 HSD11B1 CDK1 PON1 GADD45G BGN ME1 CCL2 CDC20 KIF20A LYN LOX GALNT10 SOAT1 CRTAP MYL3 ADH1C CD36 AIF1 POSTN CCL11 UHRF1 COL5A2 SERBP1 LUM TSPAN8 CASP3 TPM4 CCNB2
Column: 12864_2017_4202_MOESM2_ESM.xlsx-late_wound_repair-Species
Caption: expression to sort out top 100 up- and top 100 downregulated genes (Additional file **2**)  Genes up- and downregulated in different wound healing phases. (XLSX 660 kb)

Genes (195): ALDH1A1 APOA4 KCNJ2 TP53 RGN SFTPD CYP1B1 MRC2 CTSK PON1 LOXL1 CCL8 ACTN2 OPRD1 COL1A1 VAV1 ACSM3 TIMP1 COL6A2 SPP1 AIF1 SLC3A1 MTHFR PVALB KLKB1 CP ICAM1 DHX36 CLCN1 KCNC1 MGST3 CCR3 LUM FST MYF6 SNCA FBP2 MMP10 LOX LGALS3 MMP12 KCNB1 IGF1 MARCKS RAPGEF4 PDE1C RUNX1 CDK1 PCP4 CMTM6 HSD17B2 S100A4 PDC SERPINI2 CD74 TBR1 KCNN2 TGFB1 COL8A1 APOBEC1 SLC26A1 IBSP F9 SOX11 C1S FABP5 RGS1 LY86 FGF14 COL1A2 HMGA2 GABRG2 ANXA1 RCN3 MBL2 DIO2 INPP5D HAND2 CYP1A1 A2M NPPC PAH PDPN LYN SFRP2 B3GALT5 PTPRC NRGN COL3A1 SCGB1A1 SDC1 CD48 AEBP1 HSPA1A ACP5 KCNQ1 C4BPA CACNA1A BAD MYH2 KCNN3 ABCC2 FABP2 ANXA2 MMP13 AQP4 NXPH1 TESC GNMT CD53 TAT PSMB9 VCAM1 C1QB FABP4 AVPR1A VAMP5 TIMP2 FOLH1 CKMT2 GPR143 NR4A1 FZD1 SNAP91 CYP2E1 NR1H4 CTTN CYP7B1 CD44 CCNB1 AADAT AKAP4 KCNA1 ANPEP SRPX EMP1 RPH3A LIN7B KCNJ4 GRIK1 IP6K1 CCND2 ARPC1B OPRL1 MPZ EMB BGN HAO2 CCL2 MMP2 PRM2 GUSB SEMG1 SRD5A2 APOE LDHB COL5A1 GUCY2D C9 PCM1 EDN2 SCN7A TLR7 PTPN6 PZP PLAGL1 FSTL1 ACOX2 ACAN SMCP AGTR2 COL5A2 CTSS MSN FKBP11 GOT1 SFRP4 APOH VIM TNNI2 SERPINA5 FOXA2 PIM1 NINJ1 LCP2 CYTH3 CTSC SERPING1 SLC2A2 ITGB4 TNC CEBPB POSTN YBX3 MYO5A
Column: 12864_2017_4202_MOESM2_ESM.xlsx-remodelling-Species
Caption: expression to sort out top 100 up- and top 100 downregulated genes (Additional file **2**)  Genes up- and downregulated in different wound healing phases. (XLSX 660 kb)

Paper: PMC5678747
